Source: Rummagene, which extracts columns of genes from supplementary tables. Genes are given as human symbols even where the study used another organism, and not in the table's order.

Genes (13): ABO, ACE, DOCK2, DPP9, ELF5, IFNAR2, LZTFL1, MUC5B, OAS1, SFTPD, TLR7, TMPRSS2, TYK2
Column: viruses-15-00175.nxml--Functional_Category

Paper: PMC9863423
